Paper: PMC7894803
Source: Rummagene, which extracts columns of genes from supplementary tables. Genes are given as human symbols even where the study used another organism, and not in the table's order.

Column: ott-14-1033.nxml--Abbreviation
Caption: Figure 5C, and the names, abbreviations, and functions of these genes were listed in **Table 3**  Top 25 Hub Genes in PPI Network of EXO1SFNYWHABYWHAEYWHAGYWHAHYWHAQYWHAZPCNAMLH1BLMDNA2ATMATRRAD50RAD52MRE11AUBE2IUBA2PMS1PMS2MSH2MSH3XRCC5XRCC6WRN
Genes (25): ATM, ATR, BLM, DNA2, MLH1, MRE11, MSH2, MSH3, PCNA, PMS1, PMS2, RAD50, RAD52, SFN, UBA2, UBE2I, WRN, XRCC5, XRCC6, YWHAB, YWHAE, YWHAG, YWHAH, YWHAQ, YWHAZ
